Source: Rummagene, which extracts columns of genes from supplementary tables. Genes are given as human symbols even where the study used another organism, and not in the table's order.

Genes (70): ADAMTSL4 APBA2 AQP1 ATP6AP1 BST2 C1QL1 C1QL4 CD24 CFI CH25H CLDN6 COLEC11 DHCR7 DKK3 DNAH6 ECM1 FAIM2 FAM114A1 FASN FIBCD1 FN1 GJB2 H2AC11 H2BC5 HFE HID1 HMGCS1 HTRA1 IFITM1 ITGAM ITGB8 KDELR3 KRT15 KRT19 LIN7A LRRK1 LSAMP MSMO1 NDP NES NPW NRGN OLFML2B PCYOX1L PDIA5 PLAAT4 PLEKHB1 PTK7 RAB17 RADIL RFPL4A RND1 RRAD SLC29A4 SLITRK3 SNAPC1 SPARC SPATA12 SREBF2 STAC2 TMEM121 TMEM154 TMEM182 TRPC3 U2AF1 WNT5B ZNF425 ZNF426 ZNF488 ZNF536
Column: Table1.xlsx-Supplemental_Table_S1-Gene_ID
Caption: Click here for additional data file

Genes (71): ADAMTSL4 APBA2 AQP1 ATP6AP1 BST2 C1QL1 C1QL4 CD24 CFI CH25H CLDN6 COLEC11 DHCR7 DKK3 DNAH6 ECM1 FAIM2 FAM114A1 FASN FIBCD1 FN1 GJB2 H2AC11 H2BC5 HFE HID1 HMGCS1 HTRA1 IFITM1 ITGAM ITGB8 KDELR3 KRT15 KRT19 LIN7A LRRK1 LSAMP MSMO1 NDP NES NPW NRGN OLFML2B PCYOX1L PDIA5 PDPK1 PLAAT4 PLEKHB1 PTK7 RAB17 RADIL RFPL4A RND1 RRAD SLC29A4 SLITRK3 SNAPC1 SPARC SPATA12 SREBF2 STAC2 TMEM121 TMEM154 TMEM182 TRPC3 U2AF1 WNT5B ZNF425 ZNF426 ZNF488 ZNF536
Column: Table1.xlsx-Supplemental_Table_S1-Gene_name
Caption: Click here for additional data file

Paper: PMC8713816
